Paper: PMC6884687
Source: Rummagene, which extracts columns of genes from supplementary tables. Genes are given as human symbols even where the study used another organism, and not in the table's order.

Column: NIHMS1536713-supplement-Tab_1-5.xlsx-SupplementaryTable4-Unnamed_18
Caption: of the RT-PCR-IVT assay, we performed reactions using U15 and A15 RNA (sequences in **Supplementary Table 1**)
Genes (736): AAMP, AARS1, ACAT1, ACLY, ACTB, ACTG1, ACTR2, ADSL, AEBP2, AHCY, AHSA1, AKAP6, AKR1B1, ALDH3B2, ALYREF, AMBRA1, AMOT, ANKRD30BL, ANP32B, ANXA2, ANXA5, AP2M1, APLP2, APP, APRT, ARB2A, ARHGDIA, ARL14EPL, ARL6IP1, ARPC3, ARPIN, ATF4, ATOX1, ATP1A1, ATP4A, ATP5F1A, ATP5F1B, ATP5F1C, ATP5MK, ATP5PB, ATP6AP1, ATP6V1E1, ATP6V1G1, ATXN10, B2M, BAX, BCAP31, BEX3, BIRC6, BPNT1, BRD2, BSG, BUD23, C15orf40, C18orf21, C19orf53, C1QBP, CACYBP, CALM3, CALR, CANX, CAPNS1, CBS, CBX3, CBX5, CCDC107, CCDC124, CCNB1, CCNG1, CCNI, CCT2, CCT3, CCT4, CCT5, CCT7, CCT8, CD320, CD63, CD81, CDC123, CDC37, CDC42, CDIPT, CDK1, CDK11B, CDK16, CDK4, CDKN2A, CEBPZOS, CENPN, CFL1, CHCHD10, CHCHD2, CHCHD3, CHEK1, CITED1, CKB, CLEC2D, CLNS1A, CLPP, CLTB, CNIH4, CNPY2, COMMD6, COMT, COPE, COPS6, COPS9, COPZ1, COX7A2L, COX8A, CRABP2, CSDE1, CSE1L, CSNK1A1, CSNK2B, CST3, CSTB, CTNNB1, CUTA, CWF19L1, CYBRD1, CYC1, CYCS, DACH1, DAZAP1, DBI, DCAF16, DCXR, DDIT4, DDT, DDX17, DDX5, DDX56, DHFR, DHTKD1, DHX37, DHX9, DKC1, DLG2, DNAJA1, DNASE2, DPM3, DSTN, DUT, DYNLL1, DYRK1A, ECH1, ECI1, EEF1A1, EEF1D, EEF1G, EEF2, EGR1, EI24, EIF1, EIF2AK4, EIF2S2, EIF2S3, EIF3B, EIF3C, EIF3CL, EIF3D, EIF3E, EIF3G, EIF3H, EIF3I, EIF3K, EIF3L, EIF3M, EIF4A1, EIF4EBP1, EIF4G1, EIF4G2, EIF4H, EIF5AL1, EPB41, EPHA6, ERGIC3, ERP29, ETFA, ETFB, EWSR1, FAM162A, FAU, FBXW8, FCF1, FIS1, FKBP10, FKBP4, FKBP8, FMC1-LUC7L2, FOXO3B, FOXRED2, FTH1, FUCA2, FUS, FUT8, FYTTD1, GABARAP, GADD45GIP1, GANAB, GAREM1, GATC, GATD1, GBP2, GGACT, GHITM, GINS4, GLA, GLB1L3, GLO1, GLRX5, GLUL, GMPS, GNAS, GNB1, GNG2, GNL3L, GOLGA3, GOT2, GPI, GPS1, GPX1, GRINA, GSC, GSR, GSTO1, GSTP1, GUK1, H1-0, H2AZ2, HADHA, HDAC2, HDDC2, HDGF, HDLBP, HEBP2, HES4, HINT1, HLA-C, HMGB1, HMGB2, HMGB3, HMGN1, HMGN2, HNRNPA1L2, HNRNPAB, HNRNPC, HNRNPD, HNRNPDL, HNRNPF, HNRNPH1, HNRNPL, HNRNPM, HNRNPR, HNRNPU, HNRNPUL1, HNRNPUL2, HOOK3, HP1BP3, HPRT1, HS3ST4, HSBP1, HSP90AA1, HSP90AB1, HSP90B1, HSPA1B, HSPA5, HSPA8, HSPA9, HSPB1, HYCC2, HYPK, IARS1, ID2, ID3, IFI27L1, IL6ST, ILF3, IMPDH2, INPP5B, IP6K2, IPO4, IRS4, JPT1, JTB, JUND, KAT8, KCTD12, KHDRBS1, KHSRP, KIAA0825, KIAA1143, KIF22, KPNA2, KRTAP24-1, L2HGDH, LAGE3, LAPTM4A, LARP1, LDHA, LDHB, LIMD1, LMAN2, LONP1, LRRC59, LSM14A, LSM4, LSM7, LTAP1, LYRM7, MACROH2A1, MAD2L1, MAGED1, MAGOH, MAGT1, MAMDC2, MANF, MAP3K13, MARCKSL1, MAT2A, MAVS, MAZ, MCM2, MCM3, MCM4, MCM5, MCM6, MCM7, MDH1, MDH2, MDK, MDM2, MDM4, METAP2, METTL16, METTL2B, MGST2, MGST3, MLF2, MLST8, MMACHC, MOCS1, MORF4L1, MORF4L2, MRFAP1, MRI1, MRNIP, MRPL11, MRPL12, MRPL16, MRPL17, MRPL23, MRPL24, MRPL3, MRPL41, MRPL52, MRPS21, MRPS34, MT2A, MTCH1, MTCH2, MTHFD1, MTHFD1L, MTHFD2, MTSS2, MYBL2, MYC, MYDGF, MZT2A, MZT2B, NAA10, NASP, NBPF10, NBPF15, NBPF9, NDFIP1, NDUFA13, NDUFAF3, NDUFB10, NDUFB3, NDUFB6, NDUFB7, NDUFB8, NDUFB9, NDUFS5, NDUFS6, NDUFS8, NDUFV1, NEMF, NHP2, NME1, NOL7, NOM1, NONO, NOP14, NOP53, NOP56, NSA2, NT5C3B, NT5M, NUCKS1, NUCLEOLIN, NUDC, NUDCD3, NUDT10, NUDT5, NUTF2, ODC1, OLA1, OXA1L, P4HB, PA2G4, PABPC1, PABPN1, PAICS, PAPOLA, PARP1, PAX1, PCBP1, PCBP2, PCDH11X, PCK2, PCMT1, PCMTD1, PCNP, PDCD2, PDCD5, PDE1A, PDIA6, PEBP1, PEX39, PFDN2, PFN1, PFN2, PGAM1, PGAM5, PGD, PGK1, PGRMC1, PHB1, PHF7, PHGDH, PIN1, PLCXD1, PLEKHA7, PMAIP1, PNN, PNPLA2, POLB, POLR1E, POLR2D, POLR2F, POLR2H, POLR2J3, POLR2L, PPIAL4D, PPM1G, PPM1H, PPP1CA, PPP1R14B, PPP2CA, PPP2R1A, PPP2R3B, PPP4C, PRC1, PRDX2, PRDX3, PRDX4, PRDX6, PRELID1, PRKAA1, PRKCSH, PRMT1, PRPF19, PRPF8, PRPS1, PRUNE1, PSAP, PSEN2, PSMA1, PSMA2, PSMA4, PSMA5, PSMA7, PSMA8, PSMB2, PSMB5, PSMB6, PSMB7, PSMC4, PSMD10, PSMD2, PSMD3, PSMD4, PSMD8, PTBP1, PTGES3, PTMA, PTOV1, PTTG1, PYCR1, RAB11A, RAB2B, RAC1, RAC3, RAN, RANBP1, RANGAP1, RARS1, RASAL2, RBBP4, RBBP7, RBM3, RBM42, RBM8A, RBMX, RBX1, RHOA, RLIM, RNASEH2A, RNASEH2C, RNF112, RNF125, RNF167, RNF187, RNPS1, ROMO1, RPL10A, RPL13, RPL15, RPL17, RPL18A, RPL26, RPL27, RPL27A, RPL29, RPL3, RPL32, RPL36AL, RPL37A, RPL41, RPL6, RPL7, RPL8, RPL9, RPLP0, RPLP1, RPN1, RPN2, RPP14, RPS14, RPS17, RPS19, RPS2, RPS25, RPS26, RPS3, RPS3A, RPS6, RPS7, RPS8, RPSA2, RRBP1, RTL8C, RTN3, RTRAF, RUVBL1, RUVBL2, S100A10, S100A11, S100A4, SCD, SDHA, SDHB, SDHC, SEC11A, SEC61A1, SEC61G, SENP7, SERBP1, SERPINF1, SET, SF1, SF3A2, SF3B2, SF3B5, SF3B6, SFPQ, SHMT2, SIGMAR1, SIK3, SLC25A19, SLC25A39, SLC25A5, SLC25A6, SLC35E2B, SLC35F1, SLC3A2, SLC4A7, SLCO5A1, SLU7, SMDT1, SMOC1, SNAP23, SNRNP70, SNRPA, SNRPA1, SNRPB, SNRPC, SNRPD1, SNRPD2, SNRPD3, SNRPF, SNU13, SNURF, SORCS2, SPAG9, SPCS3, SRI, SRP9, SRRM2, SRSF1, SRSF3, SRSF6, SRSF7, SRSF9, SSBP1, SSR3, SSRP1, ST13, ST6GAL2, STEEP1, STIP1, STMN1, STOML2, STUB1, SUB1, SUMO1, SUMO2, SUMO3, SUPT16H, SUPT4H1, TAF15, TAGLN2, TALDO1, TARS1, TCEAL8, TCP1, THSD4, TIMCC, TIMM8A, TIMM8B, TKT, TLE5, TMED2, TMED9, TMEM147, TMEM258, TMPO, TMT1A, TOMM20, TOMM22, TOMM40, TOMM5, TOMM6, TOMM7, TPGS2, TPM3, TPTE, TPTEP2-CSNK1E, TRA2B, TRAP1, TRAPPC1, TRAPPC5, TRIM28, TRIR, TSPAN3, TSPAN9, TSPYL1, TUBA1B, TUBA1C, TUBB, TUBB4B, TUBG1, TUFM, TXNDC15, TXNDC17, TXNL4A, TXNRD1, U2AF2, UBA1, UBB, UBC, UBE2C, UBE2I, UBE2M, UBE2N, UNC45B, UPK3BL1, UQCC2, UQCC5, UQCRC2, UQCRFS1, UQCRQ, UXT, VAV3, VDAC2, VDAC3, VHL, VIM, VKORC1, XBP1, XIAP, XRCC5, XRCC6, YARS1, YBX1, YBX3, YDJC, YME1L1, YWHAB, YWHAE, YWHAQ, YWHAZ, ZC3HAV1L, ZNF141, ZNF142, ZNF616, ZNF652, ZNF703, ZNF768, ZWINT, ZYG11A, ZYG11B

Column: NIHMS1536713-supplement-Tab_1-5.xlsx-SupplementaryTable5-Unnamed_18
Caption: of the RT-PCR-IVT assay, we performed reactions using U15 and A15 RNA (sequences in **Supplementary Table 1**)
Genes (930): AAMDC, AARS1, ABAT, ABCF1, ABCF2, ABHD15, ABHD2, ACAT1, ACBD6, ACOT13, ACTB, ACTN4, ACTR2, ADAMTS1, ADAR, ADCK5, ADCY5, ADD1, ADIPOR1, ADISSP, AEN, AGPAT3, AHCYL1, AHR, AHRR, AIRIM, AJUBA, AK3, AKAP1, AKAP6, AKR1A1, AKR7A2, ALDH3B2, ALPL, ALX4, ANAPC5, ANKH, ANKMY1, ANKRD10, ANKRD28, ANKRD30BL, ANLN, ANP32B, ANP32E, ANXA7, AP2B1, AP3D1, AP5S1, APOOL, ARB2A, AREL1, ARF4, ARG2, ARHGAP32, ARHGEF40, ARID1A, ARL13A, ARL17A, ARL6IP6, ARL8A, ARMC5, ARNT, ARNT2, ARPIN, ARPIN-AP3S2, ARSA, ARV1, AS3MT, ASF1B, ATG2B, ATL2, ATP1B3, ATP4A, ATP6V0E2, ATPAF1, ATXN3, AURKA, B3GNT2, B9D1, BABAM1, BAG1, BAIAP2L1, BBX, BCL2L10, BCL6, BCL9, BCLAF1, BEX1, BEX3, BFSP1, BNC2, BORCS8, BPNT1, BRME1, BSG, BTBD7, C11orf58, C11orf71, C15orf40, C18orf21, C18orf54, C1orf198, C22orf23, CA2, CAGE1, CALU, CAMLG, CAMSAP2, CAP1, CAPRIN2, CARHSP1, CBS, CBX5, CBY1, CCAR1, CCDC125, CCDC59, CCDC88C, CCNYL1, CDC27, CDC42BPA, CDC42BPB, CDC45, CDCA2, CDCA7, CDK10, CDK11A, CDK4, CDK5RAP1, CDK5RAP3, CELF1, CENATAC, CENPB, CENPF, CENPN, CENPS-CORT, CEP192, CEP70, CEP89, CEP97, CERCAM, CFAP298, CGGBP1, CHCHD10, CHCHD3, CHD1, CHEK1, CHERP, CHLSN, CHMP2B, CHRD, CHTF18, CIZ1, CKAP2, CKAP2L, CLCN7, CLDN1, CLEC2D, CLIC1, CLTB, CLUH, CMAS, CMSS1, CNOT10, CNOT9, CNTLN, CNTN4, CNTROB, COA5, COG3, COL18A1, COL27A1, COL4A2, COLEC12, COPG1, CORO1C, CORO7-PAM16, COX18, CPSF3, CRCP, CRK, CRKL, CROCC, CSK, CSMD1, CSPG5, CSPP1, CTTN, CUL4B, CUL5, CWF19L1, CWH43, CYBC1, DAP, DAP3, DAPK1, DAZAP2, DCAF16, DCAKD, DCPH1, DDHD1, DDOST, DDX11, DDX17, DDX18, DDX41, DDX54, DEAF1, DENND6A, DESI1, DFFA, DHFR, DHRSX, DHTKD1, DHX9, DIP2A, DIPK1B, DMAC2L, DMTF1, DNAJA1, DNAJC11, DNAJC24, DNAJC6, DNAL1, DNM1, DNM1L, DNTTIP2, DOC2A, DPF3, DPH3, DPM2, DPY19L4, DRAP1, DRC9, DSCC1, DTYMK, DYNLL2, EAF1, ECHDC2, EEF2K, EFCAB11, EFNA1, EIF1AX, EIF2B1, EIF2S3, EIF3D, EIF3M, ELAC2, ELMO2, ELP2, EMC1, EPHA6, EPRS1, ERI1, ERO1A, ESYT2, ETF1, ETFA, EXO1, EXOSC2, F11R, FAABTP, FAM169A, FAM20B, FASN, FBN2, FBXL18, FBXO17, FBXO28, FCF1, FDPS, FER, FLNA, FLNB, FLOT1, FMN2, FMO5, FNDC10, FOXD1, FOXO3, FOXRED2, FUNDC2, FUS, FYTTD1, FZD6, G3BP1, G6PD, GAA, GAR1, GAREM1, GARIN1A, GART, GATC, GATD1, GATD3, GCN1, GDPD1, GFER, GFM2, GGCX, GHITM, GINS1, GINS4, GIPC1, GJC1, GLIPR1, GLRX5, GLUL, GM2A, GMPS, GNE, GNL3L, GNPNAT1, GNPTG, GOLGA3, GOT1, GPATCH11, GPATCH2, GPD1L, GPR157, GPR180, GRINA, GRK3, GSC, GSE1, GSK3A, GSPT1, GSR, GTF2H3, GTPBP10, GUSB, H2AZ2, H6PD, HASPIN, HDLBP, HEATR1, HEATR3, HERC2, HEXD, HEY1, HFM1, HIKESHI, HINT1, HIPK2, HK1, HMGB2, HMGN3, HNRNPDL, HNRNPL, HNRNPR, HNRNPU, HOOK3, HOXB6, HOXD13, HP1BP3, HROB, HSD17B7, HSPA4, HSPD1, HTATSF1, HYCC2, HYOU1, ICE2, ICMT, IFNAR1, IKBIP, IL1RAPL1, INTS2, IP6K2, IPO5, IPO8, IQCB1, IQGAP2, IQGAP3, IQSEC1, IRAK1, ITM2C, ITPA, IVD, JAM2, JRK, KAT8, KCNH1, KCTD12, KDELR2, KIAA0753, KIAA0825, KIAA1143, KIAA1586, KIAA1958, KIF3A, KIRREL1, KLHL27, KLHL36, KMT2C, KRR1, KTN1, L2HGDH, LAMC1, LARP1, LASP1, LCP1, LEPR, LEPROT, LGR4, LIMD1, LMNB2, LPL, LRRC58, LRRCC1, LSS, LY6G5B, LY75-CD302, LYRM2, LYRM7, MAD1L1, MAGI3, MAGT1, MAN1B1, MAP1LC3B, MAP3K13, MAPKAPK2, MAPRE3, MAT2B, MATR3, MAVS, MBD3, MC4R, MCM8, MCMBP, MCOLN2, MCRIP1, MCUR1, MDH1, MDM2, MDM4, MECR, MED18, MED26, METAP1, METTL16, METTL2A, METTL4, MGAT1, MGAT4A, MIEF2, MINDY1, MKRN2OS, MLIP, MMACHC, MMP2, MPHOSPH6, MPHOSPH8, MPST, MR1, MREG, MRI1, MRNIP, MRPL12, MRPL19, MRPL20, MRPL30, MRPS10, MRPS16, MRPS18A, MRPS35, MSH3, MSMO1, MSMP, MTA2, MTDH, MTG2, MTMR6, MTMR9, MTR, MYH15, MYL12A, MYO1C, NAA15, NAA40, NAIP, NAP1L1, NAP1L4, NASP, NBPF1, NBPF10, NBPF15, NBPF3, NBPF9, NBR1, NCOA3, NDE1, NDUFA10, NDUFB1, NDUFC2, NDUFS1, NECTIN2, NEIL1, NEURL1B, NF2, NFATC2IP, NHSL3, NMRAL1, NOC2L, NOM1, NOP14, NOP16, NOP58, NPC1, NPIPA3, NPM1, NRDC, NRIP3, NSUN4, NT5C, NT5C3B, NT5M, NUDCD3, NUDT12, NUDT21, NUP107, NUP42, NUP43, NUP93, NUP98, NXN, NXPE3, OBI1, OGFOD1, OIT3, OPA1, OPA3, ORMDL1, OSGEP, OTOGL, OTUD3, OTULIN, P4HB, PAFAH1B1, PAICS, PAIP2B, PANX1, PAQR5, PBK, PCDH11X, PCMTD1, PCNP, PCSK7, PDCD4, PDE3A, PDE4DIP, PDF, PDLIM1, PDP2, PDPR, PEF1, PELP1, PEX13, PEX26, PEX39, PGAM5, PGAP3, PGF, PGLS, PHACTR4, PHAX, PHETA1, PHF7, PI4KA, PIBF1, PIDD1, PIEZO1, PIGF, PIGH, PINK1, PIP5K1A, PLCXD1, PLEKHA2, PLK4, PM20D2, PMF1-BGLAP, PML, PNPLA2, POGK, POLA2, POLB, POLDIP2, POLQ, POLR1B, POLR1E, POLR2A, POLR2D, POLR2J3, POLR3C, POMGNT2, POMT2, PPIAL4D, PPIL1, PPIL3, PPM1H, PPP6C, PRELID3B, PREPL, PRKACA, PRKCA, PRKCSH, PRPF31, PRRC1, PRUNE1, PSIP1, PSMA1, PSMA6, PSMA8, PSMB2, PSMC6, PSMG1, PTGR2, PTPRF, PTPRS, PVR, PWWP2A, QPCTL, QPRT, RAB11FIP4, RAB11FIP5, RAB2A, RAB2B, RAB3IP, RABIF, RAD21, RAD52, RALB, RARS1, RBBP4, RBBP5, RBBP6, RBM22, RBM23, RBM27, RBM3, RBM39, RBM5, RBM8A, RBMS2, RCBTB1, RCL1, RECQL, RECQL5, RFC2, RGPD5, RHOQ, RHOU, RIDA, RIMS3, RLIM, RMND5A, RNF11, RNF112, RNF125, RNF187, RNF4, RNF7, RNPEP, ROBO1, RPA1, RPL14, RPL27, RPL36A-HNRNPH2, RPL37A, RPL7L1, RPS14, RPS6KA1, RPS6KB1, RRM2, RRP15, RSAD1, RSL1D1, RTF1, RTL8A, SAMD5, SANBR, SARAF, SAT1, SATB2, SBK1, SCARB1, SDR39U1, SEC22C, SENP2, SENP7, SERBP1, SERINC1, SERPINH1, SF3B1, SFXN2, SFXN3, SGK3, SGTB, SH3GLB1, SIAE, SIN3B, SINHCAF, SIRT3, SKA1, SKI, SLC16A4, SLC20A2, SLC23A2, SLC24A1, SLC25A27, SLC25A3, SLC25A38, SLC25A39, SLC26A2, SLC35D4, SLC35E1, SLC35E2B, SLC35E3, SLC35F1, SLC35G2, SLC38A1, SLC39A7, SLC49A4, SLC4A1AP, SLC4A7, SLC68A1, SLC71A2, SLC7A6OS, SLC8A1, SLCO2A1, SLCO5A1, SLX4, SMAD2, SMAD3, SMARCA4, SMARCA5, SMARCD1, SMC1A, SMCR8, SMG5, SMYD4, SNAP47, SNAPC3, SNAPC5, SNRPD3, SNTB2, SNU13, SNURF, SNX12, SNX22, SNX5, SNX6, SOAT1, SOCS5, SOD2, SON, SPAG9, SPATA2L, SPDL1, SPICE1, SREBF2, SRGAP2B, SRP9, SRRM2, SRSF5, SRSF6, SRXN1, SSH1, SSPN, SSR1, SSR3, ST13, STARD7, STAU1, STC2, STEEP1, STOML1, STRIP2, STRN, STT3B, STXBP3, STXBP6, SUGP2, SULT1A3, SUMF2, SUMO3, SYAP1, SYNCRIP, TAB2, TAF8, TANC1, TARS1, TARS2, TBC1D24, TBP, TCERG1, TCF25, TCFL5, TEFM, TELO2, TEP1, TEX264, TFDP2, THAP3, THEM4, THUMPD1, TIMM23, TIMM8A, TIPE1, TLE5, TLK1, TLK2, TMEM230, TMEM51, TMEM97, TMPO, TMT1A, TMTC3, TNIP1, TNPO2, TNRC18, TOP3A, TPR, TPTEP2-CSNK1E, TRAP1, TRMT2B, TROAP, TRPC4AP, TRUB2, TSEN15, TSLIG2, TTC32, TTC7B, TTC9, TTF1, TUBA1B, TUBGCP5, TXNDC15, TXNDC17, TXNRD1, TYMS, U2AF1, U2SURP, UACA, UBAP2, UBE2I, UBE2L3, UBE2M, UBE2Z, UBE4A, UBFD1, UBXN1, UCKL1, UGGT1, UPK3BL1, UQCC1, UQCRHL, USF2, USP16, USP22, USP47, VBP1, VEGFA, VEZT, VHL, VPS29, VPS33A, VRK1, VTI1A, WASHC1, WDFY1, WDR1, WDR26, WDR4, WDR5, WDR6, WDR73, WDR75, WDR82, WDR90, WDTC1, WLS, WNT5A, WNT9A, WSB2, XAB2, XKR6, XPNPEP1, XPO1, XPO6, XRCC2, XTBD1, YARS2, YIPF1, YIPF4, YOD1, ZBED4, ZBTB24, ZBTB25, ZC3HAV1, ZCCHC10, ZDHHC7, ZKSCAN2, ZMAT3, ZMPSTE24, ZNF101, ZNF121, ZNF276, ZNF300, ZNF33B, ZNF354A, ZNF397, ZNF517, ZNF543, ZNF566, ZNF573, ZNF580, ZNF587, ZNF598, ZNF621, ZNF623, ZNF726, ZNF738, ZNF816-ZNF321P, ZNF852, ZNF862, ZNG1A, ZNRF1, ZSCAN30, ZYG11B
